Paper: PMC8790821
Gene lists read by software from the paper's tables and supplementary files (Rummagene). Names were converted to human gene symbols, whatever the organism studied; row order is not kept.

Column: es1c07172_si_002.xlsx-Table_S11-Unnamed_3
Genes (106): BRSK2 TSPAN13 MAX IDI1 KIF18B C6orf120 JUN GNL3L AKAP13 EEF1A2 ORMDL3 UCK2 TIMM10B LRRFIP2 KDELR1 SMC5 AAK1 ZBTB10 FAM3C HBA1 STARD7 ATP5IF1 TBP ANKLE2 TOMM6 CRADD CNOT6L SPC24 OTUD6B FBXO22 PLGRKT TAF7 CRABP2 RICTOR CDC23 ACAD11 ZYX CSPG4 GRB10 AFG2A PACSIN3 DPY19L1 YOD1 JAM3 LRRC57 PLXNB2 DOHH NDUFC1 ARHGAP19 GOLPH3 CCZ1 RECQL5 NANP CLCN7 WBP4 LRRC20 MRPS11 PAPSS2 BRAP CRYGD DHX33 CYBC1 RMP64 LSG1 AK3 CENPK ABHD16A TPD52L1 HSPB1 TGFBRAP1 NF2 WDCP CDK8 AMOT TRMU BCR CCDC134 IP6K1 GYPC HOOK3 HLA-A TMSB15B ZFYVE19 GABARAP TPMT TUBB3 FAM241A POMP DMAC2 FNBP1L CXorf38 TUBB6 TAF6 MIX23 JMY ANXA1 LPCAT3 TOR3A GMNN MMS22L DDX28 HSPA8 ZNF22 MGARP LAMB1 CD9

Column: es1c07172_si_002.xlsx-Table_S12-Unnamed_3
Genes (106): PLGRKT POMP GPI FHL3 ABCC1 BRSK2 NFKBIL1 FAM3C SCAMP4 TBK1 NCOR1 CNOT10 KEAP1 IRF3 H3C1 CTDSPL2 ACTR5 TPBG CDK7 TWF1 YIPF6 MFAP3 WHR1 C1orf50 MAP2K7 AAK1 WDCP MLST8 FIS1 POLR1D ENGASE GPX4 CCNH GOLGA3 GOLM1 AGPAT1 TDP1 OTUD6B TOE1 ARHGEF1 FAIM WDR44 ZC3H8 DNAJC19 NDUFC1 SBNO1 CYBC1 TG CACTIN UBL5 SNX18 MBD1 TGFBRAP1 CNNM4 NME4 PTDSS2 BSDC1 CDK8 LIPA TPM2 TRMU ZNF579 TBP SLU7 JMY RPL26L1 GMNN PDCD6IP TSPAN13 KIF1B PDCD2L VPS28 TMEM177 TAF6 MEA1 EEF1A1 SLC7A6 MRPL28 PDS5A IRAK1 PATL1 TSLIG2 PDPR SP3 ERG28 HOOK3 BRAP PHF14 FGG GNL3L DBT MYO1C BCL7C HLA-C YOD1 DECR2 ERCC6L RTN3 ZBTB10 CRADD ATP1B1 CENPV DCAF7 FADD ERO1B MT-CYB

Column: es1c07172_si_002.xlsx-Table_S13-Unnamed_3
Genes (124): SYVN1 TAF6 TIMM22 NACA WDCP CRADD ERCC6L NOL8 TRAPPC5 PDHX CEP85 NAF1 TPMT ANAPC2 TMT1A ENGASE DECR2 RB1 MRPL40 TPP1 BRAP SLC30A7 TG CDK8 TIGD1 SMG9 MORF4L2 LRRC20 CNTRL TGFBRAP1 IP6K1 RPS20 NDUFC1 ZCCHC17 KIF20B CIT URM1 WDR74 HIP1R FYTTD1 LMBRD2 RPLP1 POMP CENPV PARVA RLIG1 SFXN3 GPHRB KXD1 PTDSS2 TBC1D5 TMSB10 C3 ITPR2 TAPBP MYO1C YIPF6 S100A10 CXorf38 RICTOR GC CYBC1 PNISR PDCD2 MMAB GCAT CDK16 HBA1 BCL7C SUOX ZNF579 HOOK3 CDC23 CTDSPL2 AAK1 SNX18 WASHC3 HMGXB4 GSN ARID4B PAIP2 FADD POLD3 TMEM201 GLDC ERO1B UFSP2 MLLT1 ERCC1 INTS14 PLXNB2 GATC ACTR5 PRKCA NANP FBXO22 TAF7 WBP4 OTUD6B GOLGA3 TOR3A GOSR1 PLGRKT OXA1L DDX28 TRMU CEP97 CRYGD MEA1 ABHD16A MRPL55 TBP RAD51C SKP2 TRAPPC12 TPBG PPP1R12C FGG YIPF5 PIGT COMMD5 ZBTB10 MCM10 LRRC57

Column: es1c07172_si_002.xlsx-Table_S14-Unnamed_3
Genes (184): YIPF5 ZNF346 CLNS1A IFT74 MRPL43 BCL7C PTPMT1 CNN2 SIKE1 TMEM41A QSOX2 CAP2 ZNF579 TUBA1C MRPL53 GNL3L THOC7 FEM1B PRKAR1A MRPL28 CXorf38 CTSZ HUS1 HMGCS1 NADK CHTF18 FGG SYP ARIH1 DOHH BRSK2 FADD RAB11FIP1 TOMM6 ARHGEF1 KCMF1 PDS5A TMT1B SLC7A6 PIAS2 CYBC1 HNRNPC TBK1 NANP SMC5 LMF2 HMGXB4 PLGRKT NAT10 TIMM10 HSPA8 BRAP PTDSS2 PPP2R5C GC PSMD14 CENPV RBM15B ARPC1A RBM38 FDFT1 CENPH DMAC2 GOLGA8F TMEM109 HMGA1 YRDC SP3 WDCP ZZEF1 ANO10 ATP5MK SLC5A6 TEFM RAMAC SBNO1 NFKBIL1 PXMP2 VPS4B PIK3R2 SFXN3 CTSA KIF20B LNPEP MAP1A TPP1 HNRNPD LRRC20 ATP5MF-PTCD1 VPS51 TSLIG2 UBL5 PTRH1 ABCC1 OCIAD2 TRAPPC12 FTL TGFBRAP1 CHMP7 ABHD16A TMEM128 NDUFC1 SUOX DNAJC19 ASL TDP1 PACSIN3 MGAT4B PAIP2 LUC7L2 GEMIN8 H2AC21 ATP6AP1 ABCC4 NME4 COPZ1 COX19 GCC2 EIF4EBP1 GSTP1 GRB10 ARID2 DECR2 MGST3 MCM10 PSMF1 CDK8 VHL TG L3HYPDH MRPL10 TRAPPC5 PCBD1 GOLIM4 TCF20 PAXIP1 ATG16L1 RSU1 YIF1A RPUSD3 TAF7 HOOK3 RIDA VPS33A SNX18 ANKRD17 TOR3A TAF6 SYNJ2BP RFX1 TPBG VCPIP1 MRPL55 XYLB PDPR SMG9 FARP1 ISG20L2 MT-CYB XPO4 INPP1 PNISR IP6K1 TRAF2 CNOT10 TXN2 ERO1B TAF2 MEMO1 MRC2 OSGEP ZBTB10 BCL2L13 ARMC10 SH3BGRL2 POGK GOSR2 AAK1 TUBB8 POMP LRRC57 C3 TBP OTUD6B

Column: es1c07172_si_002.xlsx-Table_S15-Unnamed_3
Genes (155): MXRA7 ITPR2 YIF1A ABCC1 AUP1 PHF20L1 NDUFB1 FAM3C OTUD6B STEEP1 PNISR MGAT4B ATP5ME TSPYL2 TMSB10 MRPS11 CTDSPL2 NME4 PLGRKT FADD ZNF146 ANKRD17 ABHD11 ZNF579 CLK4 NDUFB11 FYTTD1 C3 RBM38 LRRC20 NANP RAD18 RAD51C LUC7L2 SNX30 MVK LRRC57 MBD2 MCM10 TMEM201 CCDC134 TPBG TMT1B CRADD TSEN34 PIGT SUGP1 WBP2 POMP TDP1 CGN EIF4EBP1 NUCKS1 MRPS35 RIDA KPNA4 ZZEF1 FDFT1 SSNA1 TAF7 CNN2 GMNN ENGASE RBM4B LPCAT3 TMEM109 ANO10 GOLGA3 GOLGA8F TMEM177 GHDC TXN2 TSLIG2 RTN3 LTF ZNF346 STAU2 PTDSS2 TAF9B ATP6V0C PDPR BRSK2 SKP2 SMG9 SIKE1 NADK SSR3 UBL5 IRAK1 TOR3A SBNO1 SH3BGRL2 BRAP SP3 NOPCHAP1 WHR1 TAF6 ERO1B HMGXB4 WDR37 HIGD1A SEC22B NFKBIL1 SNX18 NDUFC1 ATP5MK GATC GNG5 ABCB7 TUBB8 FGG DNAJC19 TOMM6 PAIP2 XRCC1 SYNJ2BP RNF126 KIFC1 TBC1D5 IP6K1 ANAPC2 WDCP NECAP1 METTL15 BET1 TRAPPC12 VMP1 LYRM2 RBM17 CHCHD1 GC TG HNRNPD BRD3 TRAF2 SUOX AAK1 GRB10 SREK1IP1 AGPAT1 TBP MYLK MRPL43 LNPEP TCF20 RABGAP1L STARD7 EEF1A1 ZBTB10 BCL7C TGFBRAP1 LAMB1 DUSP3 MRPL10 CDK8

Column: es1c07172_si_002.xlsx-Table_S16-Unnamed_3
Genes (159): PNISR PTDSS2 TAF4 TGFBRAP1 MGAT4B PATL1 PLGRKT CACTIN SMG9 ATP5MK CNPY3 SUOX GOLPH3 EHMT2 NME4 VHL TUBGCP6 ATF3 MRPS11 ZNF579 OTUD6B URM1 DNAJC19 TXNDC9 ULK3 BSDC1 PPP1R9B MRPL40 PARVA GOLM1 SEPHS2 GNL3L GNG12 NCOR1 NADK TRMU LUC7L2 PLXNB2 PDS5A ZNF146 AUP1 HNRNPDL RBM4B ZNF703 FADD ABCC1 MT-ATP8 FAM241A MRPL28 ENGASE CDK8 C1orf122 BRAP USP8 BCL7C NKAP GOSR2 NKX2-5 KIF1B FYTTD1 PTRH1 PIGU ZBTB10 FOXRED1 TAF6 MGARP NDUFB11 MT-CYB CLK4 PIP4K2B ZZEF1 LMBRD2 PAIP2 UBE2E2 WBP2 SORT1 ZBTB35 STX4 TDP1 TOMM20 PCBD1 SIKE1 CTDSPL2 VPS37A UBL5 CKS2 MAU2 GRB10 TPBG RBSN PDSS2 PHF20L1 GOLGA3 MT1X LYRM2 NR3C1 AAK1 TP53I3 CNTRL CNN2 CDC42BPB PDPR MRPL10 CSTF2T NSUN4 KIF20B TG NFKBIL1 TUBA1C VAMP2 WHR1 HSPE1-MOB4 ATP5MF CIAO3 CRYGD LNPEP CDK16 CKS1B NDUFB1 ELL PDHX TSLIG2 SNX18 HOOK3 DMAC2 RANBP10 GATC MRPL43 VWA8 ERCC2 SMAD2 SYNJ2BP TUBB8 LIPA APTX FDFT1 TAF7 SBNO1 NDUFC1 WDCP RICTOR KCMF1 TOR3A CXorf38 ANAPC10 GC MITD1 TAF9B CRADD LRRC57 GSTP1 UBAC1 C3 ANO10 CGN POLA2 METTL15 NEK7 KHK
